Paper: PMC11241563
Gene lists read by software from the paper's tables and supplementary files (Rummagene). Names were converted to human gene symbols, whatever the organism studied; row order is not kept.

Column: ijms-25-07229.nxml-Table_1-Abbreviation
Genes (8): CACNA1C, HTT, KREMEN1, MGLL, OXR1, PTN, SPTLC1, USP30

Column: ijms-25-07229.nxml-Table_3-Pathomechanism_Modifying_Effects
Genes (7): CACNA1C, MGLL, OXR1, PTN, REST, SPTLC1, USP30
